Paper: PMC4292994
Source: Rummagene, which extracts columns of genes from supplementary tables. Genes are given as human symbols even where the study used another organism, and not in the table's order.

Column: 13073_2014_107_MOESM6_ESM.xlsx-Supp_Table_04_association_tests-gene
Genes (131): ADCY7, AGPAT3, AGRN, ANKRD13C, ASIC2, ATG16L1, ATG5, BABAM2, BANK1, C5orf24, CABP7, CAMTA1, CARD9, CAST, CCR6, CD226, CDK12, CDKAL1, CEBPB, CLEC16A, CLTC, CNNM1, CRB1, CTIF, CXCL8, DAP, DOCK9, DOK3, DPP4, E2F3, ENOX1, EZR, FASLG, FCHO2, FOS, FUT2, GALC, GDI2, GLS, GPC1, GPR12, GSDMC, HCK, HINT1, HOXA1, IDE, IFNG, IGFL3, IL10, IL12B, IL18RAP, IL31RA, INAVA, INO80, IPMK, IQGAP1, IRGM, JAK2, JAZF1, JPH2, LFNG, LGALS9, LILRB1, LRP6, MACROD1, MAML2, MAT1A, MED16, MICOS10, MORN1, MS4A15, MST1, MTPAP, MUC19, MYH7B, NCOA1, NELFCD, NEXN, NFIL3, NNMT, NOL4L, NR5A2, OLIG3, OR5B17, PALB2, PAPOLG, PARD3, PCNX3, PHGDH, PHLDB1, PPAN, PPP5C, PRKCD, PSMG1, PTGER4, PTPN2, RAD51B, RHPN2, RIPK2, RORC, RSPO3, SBK1, SF3B1, SLAMF1, SLC11A1, SLC39A8, SLC5A6, SLC60A2, SLC9A3, SMAD3, SP140, SPRED1, SPRED2, ST7, STAT3, SYT7, TAB1, THADA, THAP12, THEMIS, TMEM135, TNFSF15, TRIB1, TRRAP, TSBP1, TXK, VWC2, WNT4, ZFP90, ZNF365, ZSWIM3

Column: 13073_2014_107_MOESM4_ESM.xlsx-supp_table_xxx_cross_cohort_cor-Gene
Genes (132): ADCY7, AGPAT3, AGRN, ANKRD13C, ASIC2, ATG16L1, ATG5, BABAM2, BANK1, C5orf24, CABP7, CAMTA1, CARD9, CAST, CCR6, CD226, CDK12, CDKAL1, CEBPB, CLEC16A, CLTC, CNNM1, CRB1, CTIF, CXCL8, DAP, DOCK9, DOK3, DPP4, E2F3, ENOX1, EZR, FASLG, FCHO2, FOS, FUT2, GALC, GDI2, GLS, GPC1, GPR12, GSDMC, HCK, HINT1, HOXA1, IDE, IFNG, IGFL3, IL10, IL12B, IL18RAP, IL31RA, INAVA, INO80, IPMK, IQGAP1, IRGM, JAK2, JAZF1, JPH2, LFNG, LGALS9, LILRB1, LRP6, MACROD1, MAML2, MAT1A, MED16, MICOS10, MORN1, MS4A15, MST1, MTPAP, MUC19, MYH7B, NCOA1, NELFCD, NEXN, NFIL3, NNMT, NOD2, NOL4L, NR5A2, OLIG3, OR5B17, PALB2, PAPOLG, PARD3, PCNX3, PHGDH, PHLDB1, PPAN, PPP5C, PRKCD, PSMG1, PTGER4, PTPN2, RAD51B, RHPN2, RIPK2, RORC, RSPO3, SBK1, SF3B1, SLAMF1, SLC11A1, SLC39A8, SLC5A6, SLC60A2, SLC9A3, SMAD3, SP140, SPRED1, SPRED2, ST7, STAT3, SYT7, TAB1, THADA, THAP12, THEMIS, TMEM135, TNFSF15, TRIB1, TRRAP, TSBP1, TXK, VWC2, WNT4, ZFP90, ZNF365, ZSWIM3
